Paper: PMC7268417
Gene lists read by software from the paper's tables and supplementary files (Rummagene). Names were converted to human gene symbols, whatever the organism studied; row order is not kept.

Column: 12935_2020_1294_MOESM2_ESM.xlsx-Sheet1-Table_S1_175_DEGs_identified_by_integrated_analysis_using_Robust_rank_aggregation_RRA_method_with_adjPvalue_0_05
Caption: in Fig. 1. Before identifying the DEGs, the six microarray datasets were normalized (Fig. **2**)  Additional file 2: Table S1. 175 DEGs identified by integrated analysis using robust rank aggregation (RRA) method with adjPvalue < 0.05
Genes (170): GSTZ1, RSPO3, CYP2C8, KIF20A, ANXA10, RACGAP1, CTH, CLGN, CTHRC1, IL13RA2, DCN, NUF2, TOP2A, F9, MT1H, NCAPG, RND3, CRHBP, VIPR1, HAO2, C7, DTL, TTK, CLEC4M, ZWINT, ROBO1, HAMP, CLTRN, FOXM1, EZH2, GPM6A, SDS, BUB1B, HPD, SACK1D, JCHAIN, COL15A1, LPA, PEG10, KIF4A, HGFAC, LY6E, CFP, SULT1C2, THRSP, LYVE1, SLC10A1, ETNPPL, GYS2, RAD51AP1, CYP26A1, CYP2B6, PBK, HMMR, TTC36, CYP39A1, GNMT, MARCO, MAGEA6, AKR1D1, FBP1, SRD5A2, BBOX1, NDST3, NEK2, UBE2C, LIFR, MDK, PRC1, BCHE, IGF2BP3, FCN3, KCNN2, GHR, NDC80, CETP, CDC20, CDA, MT1M, CAP2, SRPX, BCO2, AKR1C3, C9, ASPM, GMNN, ADH1B, CFHR4, BHMT, CD1D, SPINK1, CDKN3, ITLN1, CYP2A6, EGR1, NPY1R, SPP2, ADH1C, MT1G, ANLN, HJURP, GLS2, LCAT, ZG16, GBA3, MT1E, E2F8, CYP2E1, PCK1, MMP12, CYP2C9, CYP2A7, AKR1B10, GLYAT, CD5L, C8A, SPP1, CYP4A11, INMT, CNDP1, SLCO1B3, TIMD4, HBB, PLAC8, KMO, NAT2, CCNB1, CLEC4G, MT1X, GPC3, C6, TCIM, DLGAP5, MME, CXCL12, PTTG1, ZIC2, KBTBD11, SLC22A1, DPT, GINS1, MT1HL1, NUSAP1, RRM2, ACSL4, CHST4, ID1, CYP3A4, STAB2, MT1F, FOS, CXCL14, HSD11B1, AFM, ACSM3, OIT3, RDH16, LECT2, FOSB, ECM1, TPX2, CCL20, CLEC1B, CYP1A2, AFP, APOF, FCN2, MELK, DNASE1L3, IGFALS

Column: 12935_2020_1294_MOESM7_ESM.xlsx-Sheet2-Table_S3_DEGs_associated_with_overall_survival_using_univariate_Cox_regression_model_with_P_0_01
Caption: listed in Table 2. Based on the univariable Cox regression model, 80 of total 1**7**  Additional file 7: Table S3. DEGs associated with overall survival using univariate Cox regression model with P < 0.01
Genes (80): ADH1B, DLGAP5, AQP9, MELK, GHR, GINS1, GLYAT, IGF2BP3, GNMT, SPP2, NUF2, RFC4, ZWINT, FBP1, AKR1D1, ANXA10, CRHBP, HMMR, RDH16, SRD5A2, PCK1, TPX2, C6, MAGEA6, INMT, HPD, NUSAP1, ADH1A, IGF1, LAPTM4B, NCAPG, ADH1C, CDC20, DTL, ABCA8, RAD51AP1, CYP4A11, LPA, CCNB1, KIF20A, SLC10A1, TTC36, ALDH8A1, RACGAP1, BHMT, CYP2C8, GYS2, ASPM, NEK2, PTTG1, C8A, HGFAC, VIPR1, LCAT, GSTZ1, PRC1, CYP3A4, CTH, MMP12, CFHR4, BUB1B, KIF4A, HJURP, PBK, SPP1, C7, CDKN3, TTK, CYP2C9, CKS2, AFM, KLKB1, HPR, RRM2, CD5L, DNASE1L3, LECT2, ECT2, TOP2A, SLC22A1

Column: 12935_2020_1294_MOESM9_ESM.xlsx-pearson-Table_S4_Pearson_correlation_analyses_among_twelve-gene_signatures_in_341_TCGA_LIHC_Samples
Caption: To validate different expressions of the twelve genes between tumor and non-tumor tissue, 36**9**  Additional file 9. Table S4. Pearson correlation analyses among twelve-gene signatures in 341 TCGA LIHC Samples
Genes (11): TTK, LECT2, RDH16, CYP2C9, KIF20A, LCAT, LAPTM4B, ANXA10, HMMR, MAGEA6, SPP1

Column: 12935_2020_1294_MOESM9_ESM.xlsx-pearson-Unnamed_1
Genes (11): HMMR, LECT2, CYP2C9, MAGEA6, KIF20A, LAPTM4B, LCAT, RDH16, TTK, ANXA10, TPX2
